Source: Rummagene, which extracts columns of genes from supplementary tables. Genes are given as human symbols even where the study used another organism, and not in the table's order.

Genes (206): HARS1 RAD51AP1 PIGF PDHB CERS6 TBC1D31 RIOK2 PRPF4 HEATR3 BRCA1 POP5 MPC1 COPS8 GALC DHRS9 HDAC2 CCT6A DDX49 SAC3D1 MOSPD1 AGA NFYB DLD CCT4 ARMCX5 ZC3H15 WASHC5 NCBP1 TPRKB ATP5F1A RBMX2 EI24 CNOT6 PDXDC1 TPM4 ITGB3BP SLC25A20 CDC25B CKS1B DDRGK1 FASTKD3 CYP11B1 SRR TAF5 PTS KIFBP RANBP9 DBF4 FECH ATG3 UFC1 PSMD7 PSRC1 MIEF1 SLAMF1 METAP2 CACYBP FOCAD PAAF1 CETN2 TTF2 MTHFD1 ZFYVE21 TAF1B DDX1 TWF1 INTS6 MAP2K4 UBE3C PPID SLC30A9 NARS2 AZI2 PPA2 HADHB NTAN1 KIF20B MCM2 ACAA2 BPGM COPS4 QDPR TCTN3 GLMN DHX29 SMC3 PCNA DCAF17 VDAC3 NDUFAF4 USP10 CDKN1A RAD51C DHX15 CEP76 FASTKD2 CLEC2D ATP13A3 HMGXB4 CEP63 C11orf58 TIMM9 MRPL13 PUM3 ALG8 PDHA1 SDHC CDC37L1 NDUFC1 FGL2 DRG1 AVEN NIF3L1 GEMIN2 VPS35L NUP153 PPP2R5C SMAD2 OXCT1 COPS3 NDUFB5 COX6C ASAH1 HAT1 ALKBH1 PPT1 MBIP MRPS31 HSPA14 SDHAF3 GTF3C3 NDUFS5 SNAP29 FERRY3 PI4K2A RBM15 TLE4 ENOSF1 SOAT1 UQCC1 EHD4 ASCC3 RBBP8 MRPS27 SLC20A1 NARS1 DUT ATP5MJ CSE1L TBCA NINJ2 UFSP2 STAG1 HYPK CDK12 CCDC88C MSH2 RTF1 STX18 MRPS15 NDUFS4 RABEPK TRDMT1 POLE3 EXOSC9 SRBD1 POLR2K TBX21 FAHD2A ARPC5L CCT8 EIF2B1 MLH1 DLAT TSN GOLGA5 LCP2 TEX30 NUP58 CIAPIN1 CEP43 GYG1 CAND1 GUSB UBE2V2 INTS13 PDS5B SCAMP1 PFDN6 PDCD2 KYAT3 HSD17B12 PAXIP1 EXOSC2 DDX46 SMARCA5 INTS7 RWDD1 ORC5 SNRPE PCNX1 MRPL48 MSH6 AGPAT4 PPP1CC ATP1B1
Column: 41598_2019_45989_MOESM4_ESM.xlsx-CD19_Violet-ABCE1
Caption: genes that appeared in more than one module before GSVA enrichment scoring (Supplementary Data **S3**)  Dataset 3

Genes (407): MPZL1 USP33 ENTR1 STRN AVIL FBXO41 AGL CCNT2 DUSP22 RBM39 PRR11 RALGAPA1 PRRC2C DLG1 METTL3 ZNF75D PRKACB NUP43 PLEKHF2 RALGAPB UTRN OSBPL10 KRIT1 C11orf21 ZNF85 MAT2B MEF2C P2RY10 GALNT7 TAF9B BLTP1 ZNF506 ARID1A UVRAG KIF16B HERC4 NDUFAF7 STEAP1 WDR11 CCNG2 TMBIM4 WNK1 RABGAP1 KRCC1 ZNHIT6 POLR1B PRKAR2A GTF2H3 NAAA FBXO28 DCLRE1C N4BP2L1 TSPAN3 TNFRSF10C YTHDC2 ZNF43 TRMT13 PCF11 IL7 RESF1 NCOR1 DCP2 SPIDR ST8SIA4 TSPYL1 RALB PAIP2B ADAT1 MFSD11 CA5B VPS13A PLAG1 ZNF587 THOC1 FCGR2C APOOL METTL8 ANXA11 RGP1 HNRNPM TASP1 HMG20A BLCAP GRK3 PHLDA1 TASL UST PTGER4 ANKRD36B PGF RREB1 ALPK1 ATF7IP2 CR2 TCF12 NDRG2 USP47 RALGPS2 BICD2 PTPRK TMEM268 NEMF SHMT2 PAXBP1 TIPRL FAM53C UBXN7 WDR77 DENND4A ZBED2 ARHGEF18 CNNM3 RBM48 CTNNB1 RIOK3 AP1AR DYM DCK ATP2B1 RALGPS1 RETREG2 NRCAM DOP1B MYO1F ABI1 SMARCA2 DIS3 RMC1 GOLGA4 SLF2 MIA2 MACF1 AMMECR1 ERBIN AKAP11 ARHGAP12 SPAG16 GPR153 CYRIB MSANTD2 ZBTB20 TOB2 CRBN DIP2A DUS2 PYROXD1 ETAA1 CD180 ZNF146 TAB2 GNE TRMO ALMS1 COL5A3 ZNF573 SRPK2 BRD4 EAPP MAVS PIAS1 APAF1 DLGAP4 ZNF675 ZNF529 PPP1R12A TIA1 CREB1 PEX12 RSF1 CILK1 TMEM267 LPP RAD52 ACAP2 JAG2 RFWD3 HDAC4 DNAJB14 CCSER2 PODNL1 CEP83 LRRFIP2 FCGR2B SYNRG IRAK4 CBFA2T3 ZNF611 SMYD2 SPG11 POGZ WDR82 SPG21 DNAJC16 IL6 JRKL ARHGAP5 SUN1 ENTPD4 TPR STK38 AIDA RSRP1 CEP135 TRIM52 ZNF160 ASPH PKNOX1 NHLRC2 KLHL24 ZFC3H1 VPS13C PDCL SLC38A6 PPFIA1 PLEKHM1 RNF38 PRP4K RAB3GAP1 ZKSCAN7 UBP1 ZNF154 MARCHF3 CIAO1 LONRF1 RBM5 TTC13 SRSF11 ALDH1L1 DIAPH2 ZNF562 OTUD4 TM2D1 CBR4 PATJ LUC7L3 CNOT8 TTR ANKRD10 EXOSC7 PTBP2 REPS1 WAPL CDK13 LARS1 SEC24B ACYP1 SLC4A7 TNKS2 CWC25 HEXA SLC35E3 LEMD3 EIF4G3 E2F5 IKZF1 TMEM168 MARCHF6 VPS13B MZT2B HNRNPH1 RPS6KA5 CHD1 EGR3 FKBP9 GSTA4 ZNF532 FAM13B ARHGEF6 SIAH1 PTPRC OSBPL8 PRPF39 KDM3B PUM1 MBD4 USP6 METTL4 SEH1L OSGEPL1 TMEM41B DCUN1D2 SLC35E1 FCRL2 RPS15A ATRX PRKAA1 CRYL1 ZNF107 SERGEF ZNF142 CASP8AP2 RUFY2 ACSL3 ATAD2B SACS ZNF518A TCL1B FBXW12 OSGEP TSPYL5 RBL2 ZNF33B ZBTB24 LANCL1 CDC42EP3 MSL3 CD47 RAB14 ARID4B ZNF26 PRDM10 ARGLU1 REL TUT4 CLEC4A ATP8A1 JADE3 PLA2G4C METAP1 TTN BMAL1 OBI1 FRAT1 RBM25 TNFAIP8 NSFL1C PHKB RFX7 WASHC4 ARNT CEP104 TBC1D9 SETBP1 GFOD1 ALCAM ZNF354A MVK PRDX2 UBQLN4 ITPR1 HAUS2 WWOX TAOK1 SH3BP5 ASAP1 PKN2 ATP8B1 ZNF764 CAT ITSN2 VPS26C BBS10 GARRE1 ZFX PPP3CA GNG7 ZC3H7B ARPC1B ZNF669 MALT1 PHF2 DAPP1 TOGARAM1 MAP3K5 ZMYM6 UTP6 DSE BTBD1 CSAD BACE2 EVI5 ATP10D IRGQ MAP4K5 PCMTD2 TSC22D2 IDO1 TMEM9B MEX3C SCRN1 TRIB2 EXOSC5 CD46 APPL1 LIAS DSP MARCHF1 PPP6R3 AKAP9 BAZ2B TRAPPC2 FBXO3 DYNC2I1 CALCOCO1 NR2C1 MTMR4 ZNF280D ELOVL5 USP22 SECISBP2 SLK USP6NL ZNF721 DZANK1 OGA ARFGEF2 KMT5B
Column: 41598_2019_45989_MOESM4_ESM.xlsx-CD19_Brown-ABCG1
Caption: genes that appeared in more than one module before GSVA enrichment scoring (Supplementary Data **S3**)  Dataset 3

Genes (379): APC ATP9B GALNT11 EMSY TMA7 HARS2 GNL3L DHX40 OARD1 C2orf42 SAMM50 CRYZL1 PDZD8 ZNF394 FTH1 TBCC LYSET TOP2B THOC2 DPP8 NUBP1 AVL9 EXOC1 RTN1 SIK2 STRADA CFDP1 IRAK3 MID1 CBX1 RHOH ZNF614 RPL10L STX2 ZMYND8 MKRN2 TBX19 SCAPER ANGEL2 BBS4 ZNF671 DAZL C9orf78 HSD17B7 SCAF8 PEX3 HILPDA YARS2 DDX42 CENPI NBEA CRCP LYRM1 XYLT2 HSDL2 PJA1 RNFT2 SUPT7L MRFAP1L1 SMIM14 XPA STK17A MTMR3 TCEAL1 OVGP1 URB2 URGCP TJAP1 EPM2A TPST1 RABEP1 TMEM231 PCM1 DOP1A ZNF432 DCLK2 SUPT16H MAEA AGO4 MCCC1 ZNF165 PPARD RPL37A DHX57 UIMC1 SS18L1 ADRB2 MTRF1 EBLN2 ZFTA CCDC28A ZNF180 DPF2 RUFY1 CCDC25 FAM50A SOBP LASP1 ACAA1 IL24 UGT2B28 ARHGEF10 ZNF133 CACFD1 ARIH1 CTR9 AIRIM ARHGEF5 MPPED2 QTRT2 ZNF224 ZNF74 PIAS4 SEPTIN7 MYO1E DEGS1 BRWD1 ZNF571 ATG12 DNAJC8 TACC1 OSBPL2 FASTKD4 ANKRD6 ZNF140 ATG7 ENAH STX12 RMND5B ZNF516 ZSCAN26 POU2F1 ANKRD27 FBXL4 ZNF93 UCN GSDME TENT4A PPFIBP2 AMIGO2 DUS4L IL18 OPA1 SEMA3F CNTNAP2 SNAPC4 INTS9 VPS37C PPP4R3B MYBL1 OCRL OR10H1 GNPAT DLG3 NFS1 MAMLD1 CALCOCO2 SETX BTBD3 ZSCAN9 HPS4 ZNF202 TLE1 ARB2A HOMER1 ABHD10 SYF2 ACO1 AGO1 GAS2 SERPINB6 SLC24A1 HPS1 NUDCD3 TDRD3 HAUS5 ZNF135 DAZAP2 UBE4A USPL1 ZNF254 ZNF493 EXOC2 KIZ PTPRN2 AKAP10 ANKH PCYT1A MAPK14 SETD4 RWDD3 CARS2 SEC62 ZNF473 UROD NSMCE4A IMPA2 CEPT1 FMO5 TLR1 GGNBP2 CREBL2 TPH1 VPS26A ZNF7 SCN2B FEZ2 LRRC8B HLCS TTLL5 MAP2K7 LPCAT3 CRKL NAXD BBS9 MAT2A MORC4 IFNAR1 CEP162 REPS2 YWHAZ SLC36A1 UBE2D2 CAMSAP1 FAM149B1 ZNF45 SNRNP200 PFAS PIAS3 RGS7 WDR48 ZNF16 ZNF189 ZNF813 TECPR2 DDX28 PHIP ATP7A MTUS1 MYH3 CUZD1 SLC25A38 GCC1 FAN1 LEP ZNF623 KANSL2 PPARGC1A ZNF696 ZBTB3 CELSR1 NUDT13 UPF3A MRS2 ZMYM1 ARHGEF9 ACTR3B INVS PEX5 SNU13 CUL4A ZNF587B ZNF200 SMARCAL1 GAPVD1 BDH2 LCMT2 FANCF ZNF638 AQR TREML2 GOLGA1 ADD2 THNSL2 TM6SF1 TIMM8A GPM6B PRR5L MIPEP RADX NKRF FGGY ZNF223 HDDC2 TSEN2 GPATCH1 SON ARHGAP24 LUC7L DNASE1L1 SEC22A L3MBTL1 SEPHS2 UNC119B LRRC1 CFAP44 NUP160 MEAK7 CHD1L HNRNPH3 METTL13 ZNF225 ZFYVE26 PPCS SCRIB NPFF VIPAS39 BPHL FKTN ZCCHC24 ZCWPW1 RBM41 ZKSCAN4 CLNS1A PLCXD1 MAP2K1 LARGE1 ZNF239 VPS41 DENND2D ZNF227 ZNF23 AP4S1 ST6GAL1 SPRY1 MDC1 PUM2 ANKRD26 GIN1 ADPRM ARFGEF1 ARL8B KRT18 WRAP73 ARHGAP19 MAP3K9 RNMT ADPGK ZNF10 RPS6KA2 CRYBG3 FOXJ3 RRAGB IFFO1 LGR4 ABHD6 MYO1B SAYSD1 TRIM32 PPP1R12B MYOM1 ZNF112 PRPSAP1 ITPR2 FBXL14 SNX5 CGRRF1 RPA4 TIMM22 ZNF544 TTC19 PHACTR1 ZNF415 MTERF1 SLC25A13 ERCC5 IFT74 ERCC3 DAPK2 SYT17 MCF2L NCBP2 KIDINS220 GPM6A POLI CYP2C8 KIAA0753 FNTA REV1
Column: 41598_2019_45989_MOESM4_ESM.xlsx-CD19_Green-ABCB7
Caption: genes that appeared in more than one module before GSVA enrichment scoring (Supplementary Data **S3**)  Dataset 3

Genes (444): CCNL1 ALG13 TRIM33 AGBL2 RANBP6 RBM4B HECA SERTAD2 THAP12 PANK4 EXOC3 EEF1A1 CD69 CLK4 MAP2K5 PLEKHJ1 ADCK2 GPBP1L1 IL16 UBR4 APPL2 SFSWAP ARHGEF7 STAG2 FAM168A RBBP6 SIN3B ZRSR2 FNBP1 LHFPL2 SIRT1 CLASRP PTPRE WSB1 ADAM28 JAK1 IL4R MED23 ASB1 MYL12B PNISR DGKD P2RY14 ABCD4 HAGH ZNF551 TTC31 KIAA0930 PSIP1 MARCKSL1 JMJD1C PLCL2 TSC1 CNBP SLC23A2 PCGF3 EVL TMCC1 CASD1 ZDHHC6 RUBCNL PAPOLG TNFAIP3 PGAP3 MAN2B2 ABCB4 ZBTB14 TXNL4B MBNL1 RSBN1 CRLF3 ZNF304 GIT2 DDX17 FOXO1 RBM10 STK26 BEND5 OGG1 MARF1 SF3B1 MTCH1 TRMT61B GSTM4 ZMYM5 VPS35 VPS39 DNAJC11 OFD1 NISCH SEC31B HLA-E AP2A2 DMXL1 PAN2 CAMTA2 TRAF5 KHDC4 KDM7A RNF125 RPS6KA3 MTF1 ARHGAP25 GMFB XPC RYK CD96 GOSR1 LY75 ZHX2 LOC728392 PILRB ST3GAL1 WDR55 ZNF134 YTHDC1 OAZ2 EXOSC10 SUSD6 CXCR4 ANKMY1 GDPD3 MED13 ASMTL RPL14 PKIA PISD PIGA GLOD4 ZNF302 FBXL12 GRAMD1B CDK5RAP3 GCC2 OTUD3 IFT57 LRRC40 DDHD2 ZNF266 COL4A3 MAP3K4 UBE2G2 CD2BP2 ZNF211 ZNF672 ARHGAP15 HACD2 TAF1C TMX4 EZH1 KLF11 PEG10 AUTS2 BRD3OS HNRNPA3 RNF41 DSTYK ALAD HERC1 TMCO6 PWP2 NAT10 CHCHD7 LRRC37A2 PATZ1 PARP8 HSBP1 CTSB ECHDC2 SSH1 FAM111A SRSF6 SYNE3 AMPD3 DENND4C DHRS12 PIK3C2B DCAF8 NBPF1 STX16 C3orf18 RASA1 ZNF248 MCUB STX6 TMF1 KLHL22 CEP164 ING4 BTN2A1 WIPI2 RBM6 ZMYM4 TGIF1 ZNF274 STAT5B TGIF2 ARL6IP5 JADE2 PCNX2 NR3C1 DPYD YY1AP1 ACACB CCDC22 GATD3 MANBA BCLAF1 RNASET2 ADCY7 ZNF84 IKBKB DFFB ZNF14 RBM4 FBXO11 TRAPPC8 METTL17 ZNF451 POLR2G RNF111 CEP68 GSE1 ZNF212 PASK DAG1 MICAL3 EIF1B ASXL1 RLIG1 DCAF10 LIN37 ZNF195 AKAP8 TCTN1 ZFTRAF1 CD40 FBXL15 ICAM3 ELL3 SLC25A44 SH3BGRL USP24 WHR1 VILL GMEB2 CCDC93 SRSF7 RGL2 SLC25A36 SINHCAF SLC9A8 FAM234B MKKS USP7 CNTRL TNFRSF10B SH2B3 SDCBP RAB33B PARP6 CCNL2 CDKN1C BRD3 MAPK1 TRAPPC10 XPO6 MKNK1 SOS2 RECK SELL MLYCD CCR7 RSAD1 CBFA2T2 NADSYN1 CLMN BTG1 TGFBRAP1 ZBTB11 DIDO1 PRDM4 LPIN2 ZNF277 BEX4 ZBED5 PRPF3 CELF1 ZNF329 GSDMB KBTBD2 BANP PCNT RPL7 FOXJ2 SETD2 GOLGA7 COQ8A PNN TUBA1A TTF1 PTTG1IP TMUB2 NCK2 IL11RA RPL27 RLF GNB5 KAT6A SRRM2 PRKCZ CDK5RAP1 MIA3 PIBF1 ZSCAN32 MOAP1 ZNF217 NECAP2 TAF1A FHIP2B NFATC3 YPEL5 WDR37 S1PR1 ZBTB7A RPS25 RXRB TBC1D13 ZNF24 TCF7 LTB NUP214 SLC6A16 CD200 CLEC11A BCORL1 NDST2 CSDE1 XRCC2 MAP4K4 IST1 SMARCE1 CDC14A TNKS DIP2C LMAN2L CHMP1B MAN2A2 ANKRD11 NOD1 FNBP4 CHTOP SETDB1 CHI3L2 ECD ZNF268 UBXN1 PIGG CBLL1 GABBR1 BRD1 CSRNP2 QRICH1 GPRASP1 WDR19 SYNE1 MARCHF8 CLK1 MKRN1 ZKSCAN5 PRDM2 DEPDC5 ACTR5 ZNF230 KRABD4 ATG14 FRYL SLC37A1 DYRK1A ZNF136 HSPBAP1 MTERF4 OSER1 NEK9 RPS29 LDOC1 GTF3C2 CREBBP TMEM164 PECAM1 ZDHHC17 ASB13 RETREG3 VPS11 RGS14 IER5 ZNF606 PDE8A HPS6 KDM3A BCL6 TTC12 POLG2 ATM HIVEP2 ZBTB5 SPECC1L SAFB METRN PNRC1 SNX27 TAF1D EFCAB14 SENP6 KDM2A C6orf120 SMIM7 RPL24 MGAT5 RPL34 FAM193A DMTF1 PGS1 HNRNPL RPL31 ZNF232 CBLB MYCBP2 SIK3 JADE1 BPTF TMEM243 ZNF222 RBM12 ZNF106 NEK7 GGPS1 XYLT1 CAPRIN2 KYAT1 LRIG1 EPB41L2 BTAF1 CLCN6
Column: 41598_2019_45989_MOESM4_ESM.xlsx-CD19_Skyblue-ABAT
Caption: genes that appeared in more than one module before GSVA enrichment scoring (Supplementary Data **S3**)  Dataset 3

Genes (54): DEDD FAM124B ARHGEF11 STRN4 DUSP7 RERE PLCE1 PTPN1 MOB4 PTGFR APBB1IP TBC1D10B AGPAT1 MATN1 HMGCS2 ZNF556 KLHL26 EPN1 CLDN4 RBKS PNPLA2 CFAP70 ANXA9 OPRL1 MVB12B NDN ERCC8 PPARG SP1 GNAQ PDLIM7 FADS2 HTATSF1 AGGF1 STAP2 DACH1 COCH DOCK5 ADAMTS2 SIGLEC7 ZNF155 PANK3 PLSCR2 MAP7 CYP1A2 KCNJ3 CYB5R2 PDX1 CACNB2 SCN1B E2F4 C1orf115 PEX14 ECE2
Column: 41598_2019_45989_MOESM4_ESM.xlsx-CD33_Royalblue-ACTC1
Caption: genes that appeared in more than one module before GSVA enrichment scoring (Supplementary Data **S3**)  Dataset 3

Genes (25): TRIP4 SIRPA TNFAIP6 FLVCR2 CCL2 KCNJ15 GK SYNJ2 C2 SLC12A6 RAB8B IGSF6 SLC68A1 SREBF2 PEF1 APOL6 HPSE FCAR IER2 RIPK2 CXCL8 RNF19B CD63 AQP9 IL15RA
Column: 41598_2019_45989_MOESM4_ESM.xlsx-CD33_Sienna3-ADM
Caption: genes that appeared in more than one module before GSVA enrichment scoring (Supplementary Data **S3**)  Dataset 3

Genes (32): PPP1R3D CYB5A LILRA2 NRN1 SULT1B1 NUDT9 BCL2L13 IK DDA1 FOLR3 HGF IRF2 LAIR2 STEAP4 TMOD3 FXYD6 RO60 OSBPL1A SCCPDH GRK6 JCHAIN UAP1L1 GTPBP2 RBMS2 DHX8 TBPL1 NDFIP1 VAMP1 F2RL1 PDK3 LILRA5 LEPROTL1
Column: 41598_2019_45989_MOESM4_ESM.xlsx-CD33_Violet-ACPP
Caption: genes that appeared in more than one module before GSVA enrichment scoring (Supplementary Data **S3**)  Dataset 3

Genes (150): KLHDC3 CA11 SURF2 APOM ARHGEF16 ZBTB38 GJB3 CARMIL1 MEGF6 CD79A TOP3B MAZ ROBO3 CLEC10A DOLPP1 COQ4 DMPK TRIM2 FANCC POF1B LIMS2 MRM1 TSKU CDHR1 LTBP4 EHD2 CIC NUBPL DECR2 ATAD3A DZIP3 UTP20 CABP1 EIF5A ZFP36L2 EPOR GFER IZUMO4 RUSF1 NIPSNAP1 PLCH2 CRTAC1 BCL7A CEP170B CD5 EVX1 CNTFR SLC25A22 FZR1 SH2D3A DOCK6 ATN1 RRP1B REXO4 FBXO2 VASH1 TCEA2 SBF1 TAC3 HABP4 CFHR2 TJP3 PIK3IP1 BTBD2 H2AC25 CRYM ERBB2 TMEM177 DSPP ARFRP1 RGS12 FGF6 CWF19L1 AKAP13 GAMT ALG12 BAHD1 NPM3 FCF1 CSF1R GDF5 STAG3 PPDPF GRHL2 SLC7A8 OSBP2 CXADR SYNGR3 RFTN1 PCBP4 NUFIP1 USP13 MUC8 CACNA2D2 SREK1IP1 SNAP25 IGSF9B WDR74 NSG1 AHI1 TEAD3 TM7SF2 TULP3 CRYGD CD74 ARFIP2 COQ3 CLOCK TTC28 POLR3G SLC5A5 H1-6 ISYNA1 ASAP3 BMERB1 FAM153A PDLIM4 ICAM4 USP5 NRL PPP1R13B COL1A2 FGF4 SOX12 MMP19 MGAT4B DTNA AK1 ESR2 SPDEF B3GAT1 FBXO31 TRAF4 HGH1 PLXNB2 LIMD2 PGAP2 BATF3 RNPS1 TLE2 IPO9 MACROD1 DDX31 TSPAN5 CMTM6 ENPP1 CACNA1I TUBD1 CTSF DAO
Column: 41598_2019_45989_MOESM4_ESM.xlsx-CD33_Darkmagenta-ACTR1B
Caption: genes that appeared in more than one module before GSVA enrichment scoring (Supplementary Data **S3**)  Dataset 3

Genes (267): GP1BA SYTL4 BEX3 SPX SMIM5 MTURN ALOX12 FRMD3 CAMTA1 SEPTIN11 CAVIN2 GP5 RBPMS2 TCL1A LAPTM4B AGBL5 CCDC9B DNAJC6 CLDN5 CCDC88A PPBP HEXIM2 GGTA1 RAB27B H2AC8 PPM1L MINPP1 ACSBG1 GP6 ESAM CTTN MSANTD3 ZNF367 AIG1 PXDC1 TCEAL8 MITF AQP10 ZNF677 BET1 CDIP1 PDGFA PROS1 TFPI MTHFD2L UGCG RGS10 F13A1 LGALSL SPSB1 AVPR1A ABI2 TMEM158 ERV3-1 PLAAT1 VSIG2 CDKL1 TMEM64 MEIS1 PITPNM2 F2R AFF3 SLA2 VEPH1 ZC3HAV1L PTGS1 BICD1 MEST SSX2IP LZTS2 MFAP3L MT-ND4 SDC4 PAWR RAB30 STON2 ACRBP PARD3 RCC2 KALRN TGFBI PRG2 GET1 SNPH PDE2A DNM3 BMP6 CRAT C19orf33 LYPLAL1 ENKUR PNMA1 TTC7B TSPAN9 SH3BGRL2 C1orf198 ATP9A ZBTB16 TSPAN18 CNST PRTFDC1 DMTN ZNF718 TRIM10 NRGN GUCY1B1 USP31 CDC14B FAM81B PEAR1 CLEC1B PF4 TPSB2 TUBB1 DPPA4 MYL9 MSN AKIP1 GSTP1 SERPINE2 SPARC VIL1 HMGN1 PTPRS ITGB3 PDZK1IP1 THBS1 ZNF175 PRKAR2B TEX2 SMIM24 PRUNE1 UBE2E2 HGD EPB41L3 C12orf76 ELOVL7 MMRN1 NT5M GLCE AKAP19 WWC1 EGLN3 CNRIP1 ALDH1A1 TREML1 CPNE5 ASAP2 TNIK PLOD2 DPYSL2 CD226 ABHD15 CALD1 STMP1 ITGB1 PDE5A TRIM58 B4GALT6 NEXN PDZD2 RNF217 RAP1B PDGFC CPED1 LRBA STRADB AR SPOCD1 ITGA2B RIPOR3 FSTL1 PROSER2 MYCT1 NLK DENND2C PARVB GPX1 P2RY12 LPAR5 M1AP GNAZ ITGA9 LTBP1 SLC8A3 H1-0 ZNF521 C12orf75 FKBP1B PBX1 ABLIM3 H2BC11 CTDSPL ADRA2A RSU1 MYLK SH3TC2 PF4V1 SIAE NCKAP1 THRB ANKRD28 FHL2 PDE3A RHOBTB1 CA13 MAP1B LIPH XK CD151 SEC14L5 CRLS1 MOB1B RAB13 TAL1 SCN9A KCND3 CD36 SLC25A43 SHTN1 CXCL5 BCL2L2 TPSAB1 RHBDD1 DIPK1B MAST4 WASF3 GRB14 ARHGAP21 YIF1B ACER3 SYNM TSPAN33 ZNF431 MPL MAP1A CA2 PSD3 H4C9 AFAP1L2 GUCY1A1 VWF ST3GAL3 SCFD2 PKHD1L1 MAGOHB TFB1M HEMGN SLC35D3 ARHGAP18 TDRP KIF2A NIPA1 CDK6 EGF CMTM5 MBTD1 AFAP1 TGFB1I1 ANO6 TMEM40 BEND2 GRAP2 SOX4 SMAD1 H2BC17 GNG8
Column: 41598_2019_45989_MOESM4_ESM.xlsx-LDG_A-ABCC3
Caption: genes that appeared in more than one module before GSVA enrichment scoring (Supplementary Data **S3**)  Dataset 3

Genes (54): CDKN2B CCNA1 MPO CLEC5A MS4A3 TMEM234 CEACAM8 AZU1 PLEKHA3 HP PPFIA4 TACSTD2 THBS4 OLR1 SMIM8 CTBP2 SERPINB10 MIS18BP1 CPNE3 KBTBD6 GLOD5 KNL1 PCOLCE2 CTC1 DYNLT5 OLFM4 ARG1 ATP23 ELANE ANLN SLC28A3 HMGN2 DCBLD2 MGST1 CAMP TCN1 SKA2 RPE BEX1 DEFA4 IQGAP3 MMP8 LCN2 TRMT5 CLEC12A BCL2L15 SENP1 CRISP3 INHBA RNASE3 CHIT1 CTSG LTF TMLHE
Column: 41598_2019_45989_MOESM4_ESM.xlsx-LDG_B-ABCA13
Caption: genes that appeared in more than one module before GSVA enrichment scoring (Supplementary Data **S3**)  Dataset 3

Genes (107): EFS JCHAIN H4C2 KLK11 COPB2 H3C4 GSC2 UGGT2 NAT8 MUC5B HPX RS1 STARD5 SLC1A7 SLC27A2 GMPPB XCL1 ASIC1 R3HCC1 SERPINF1 IGL TRAT1 HRH1 LIME1 ZMYM2 PKP4 CYP11B2 POU6F2 CADM3 CDC42BPA GPLD1 SPRR1A IL1R1 PAK5 HMGN5 UCK2 IGLL1 BSCL2 TLX3 MYDGF CRB1 NPIPB15 ADCYAP1 NAT2 FAAH SULT1C2 BCAN H4C13 TXNDC5 MAST1 ITGA6 SPINK5 VEGFA SEPTIN10 SMAD6 FZD7 PYCR3 LSR ATP11A ANKS1B POGLUT2 TIMP4 CHAC1 MTNR1A SCUBE3 PCDHGA3 GC KIR2DL4 SLC7A11 CCR10 KLKB1 PDIA2 TNFRSF17 AMOTL2 KCNK12 TRD ESR1 PTPRD LZTS1 GCSH APOA4 KCNJ5 HPGD PDE1A SLCO2B1 MYCBP GRIK1 H2BC3 CA6 SDC1 CYP26A1 ATP1A2 SELPLG RWDD2A NEUROG3 NES PCSK4 FAM149A CD6 DRD4 CLIC3 SEPTIN4 ARHGEF40 CSHL1 TRA RGS16 HSD11B2
Column: 41598_2019_45989_MOESM4_ESM.xlsx-PC_Up-AAK1
Caption: genes that appeared in more than one module before GSVA enrichment scoring (Supplementary Data **S3**)  Dataset 3

Genes (58): DENND5A LYL1 STAT6 HLA-DRB3 USF2 TSPAN3 PLEKHA1 RIPOR1 WASF2 PCDH9 CD19 TNFSF12 INTS15 FCGR2A MFHAS1 CCND3 SUSD5 RTL1 MS4A1 GPD1L GRAP FOXO4 SMG1 RASGRP2 BLK FCMR SIDT2 PDLIM2 FGR CSGALNACT1 HHEX CD72 LIPA UNKL PLCB2 HLA-DMB HLA-DRB1 PDE4DIP IRF8 PAX5 MTSS1 LAT2 TNFSF13 SYNPO ELF4 PLEKHO1 TRIM34 MNDA CLIP2 PTPRCAP IRF5 HLA-DOB SNX6 SPIB CERS4 SH3BP2 CD37 SLC15A3
Column: 41598_2019_45989_MOESM4_ESM.xlsx-PC_Down-ARPC4
Caption: genes that appeared in more than one module before GSVA enrichment scoring (Supplementary Data **S3**)  Dataset 3

Genes (235): SQOR ISG20 CYTIP ATP1B3 OGFOD3 TFDP2 ATG4B ICA1 RSAD2 RAB11FIP1 SIPA1L1 PDCD6 ABR MAP4 H2BC12L ZNF207 SP100 IRF4 DHX58 ATOX1 SUSD4 PSMB10 UBE2L6 SCO2 H2BC12 TRAFD1 P2RX5 ZNF273 TUBB2A FAM13A H2BC9 IFIT3 IFITM1 IFI16 TMSB10 TMEM140 PSME2 CMTR1 NLRP2 DR1 PHF11 OAS1 TRIOBP SLC25A15 CLP1 MT1G TRIM26 MT1H MTM1 RUVBL2 ISG15 SOCS2 GPKOW SNRPG FCHSD2 BATF PSMA1 IFI35 TRIM22 XAF1 INSL3 UBAP2 LAMP3 CHMP5 TRANK1 EIF3J IFI27 ENO1 CREM UPP1 TXNL4A NOP14 HERC5 RCN1 IGHMBP2 DNAJA1 REC8 CGGBP1 RASGRP3 PARP3 USP11 LIMK2 SEMA3G WARS1 HERC6 ALOX5 PARP12 ME3 MYD88 TLR7 LDHA PIGV CISH GPRC5B MT1E CD55 GSN TDRD7 TENT5A TMX2 SOCS1 H1-2 GALNS EIF2S1 FEM1B FBXL8 IDI1 MX1 CFLAR ZCCHC2 RTP4 AIMP1 LGALS3BP APBA3 UBAP2L SPATS2L LARP1 PSMA5 TNIP2 TULP4 APOL1 DDX60 LAP3 LAMP2 LTA TLR5 CAPN3 IPO7 POMP TYMP UCHL3 BCCIP NMI AEN TAP1 ADAM10 MT2A ATP6V1E1 TSPAN13 MRPL42 JPT1 PNO1 REXO2 ARHGEF3 ARID5B ELAC2 PIP4K2C OASL ERCC1 ZBP1 GPR171 LGALS9 NUP188 PDCD10 AHR ATP5MF SP110 IRS1 CD164 LY6E RMDN3 PGAP1 MX2 ETV7 CNP RBCK1 PGAM1 ABCA1 GTPBP1 EIF2AK2 GCH1 BCL2 OAS3 FAR2 USP46 N4BP1 MTMR1 NQO2 PLSCR1 SIRT5 STAT1 SPCS3 NPEPPS YBX3 ARMCX2 IFIH1 TRADD LARP7 CASP1 PSME1 ASB6 MT1F HEMK1 SHFL RELB ZMIZ2 SUB1 SELP IFI6 IFIT1 STAT5A USP18 MT1X OAS2 JUN MT1HL1 GADD45B DCAF11 IFI44 STX17 PDXK RCL1 DUSP5 PTGER2 SAMD9 ALOX5AP IFIT5 IKBKE PIM1 TRAK2 PSMB9 CAPN2 IFI44L ADAR HLA-B IRF7 H2BC5 IPO4 NPDC1 CEP15 TRIM21 TBK1 PFKP HDAC9 PCK2
Column: 41598_2019_45989_MOESM3_ESM.xlsx-CD4_Floralwhite-AARS
Caption: classify patients more effectively. The genes in each module are available in (Supplementary Data **S2**)  Dataset 2

Genes (792): TFG ACVR1 KATNA1 GBP2 PAK1IP1 DDB2 DDX19A ANXA2 HSPD1 ARL3 CYB5R4 RRP9 CCT3 IDH1 AIMP2 HIGD1A PANX1 RABGAP1L HDLBP ANXA4 IP6K2 ATP6V0E1 MRPL17 SNRPB2 RIT1 HDGFL3 TJP2 DNPEP SOS1 TACO1 NCAPH2 NRAS BTG3 RRS1 RUVBL1 EIF2S2 TSR3 NDUFA9 TFRC STX4 NME7 C2CD3 WDCP RABGGTA MCL1 TFPT CCNA2 SLC61A1 COPS5 C21orf91 NDUFB4 IDH3A HEXIM1 DNTTIP2 RYBP MRPS14 FH POLDIP2 PDE6D MRPL22 ETNK1 GSTO1 PIK3R4 EBP PCMT1 DNAJC2 SRD5A1 TSR1 UQCRC2 LPCAT1 TRIM14 TXNRD1 CDK7 OPTN KLHL7 HIKESHI STX7 GGCT THG1L PIP4K2A DHTKD1 PHF21A SEC11A SLC2A3 ATG4A SDHA GNPDA1 SENP5 DERL2 CASP4 SUCLG1 FIBP CPT2 TOM1 BZW2 RNASEH2B PUS1 TIPARP TMEM126B RPF1 MRPS11 HTRA2 KIAA0586 MICALL1 PAK2 INPP1 LRRC8D CD59 RAN TINF2 UBAC1 ODC1 VOPP1 NCAPD2 SMAD3 FIG4 KPNA2 TMEM135 YLPM1 NFKBIE PANK2 SKAP2 MREG COPS6 DCTN5 PSEN1 PRORP MRPS16 GLRX3 SLBP USP15 TRIB1 SYT11 TRIM68 MRPL33 PPM1G FOXK2 ITGB1BP1 RFC3 CDC123 CHST12 CALU WWP2 PRMT5 HNRNPR PSMB7 FANCL COQ2 ATP5MC3 IER3IP1 MEOX1 MINDY2 METTL1 PSMD2 KCTD2 MANF TIMM23 CSTF1 SNW1 PTTG1 EIF5B MCM6 RAB22A GORASP2 EMC3 PARN UBE2K PRDX4 STK17B SAP30BP PAM GLG1 PRKX PDIA6 MDH2 ABCC10 OSBPL3 PCLAF FBXO7 LRRC59 LAGE3 MYO5A MMD DIABLO TTC1 MTX2 TARS1 NDUFB3 EEF1E1 AIM2 CTDSP2 IPPK UQCRQ ILRUN RWDD2B PSMC2 KPNA4 LYST GMFG ACTR3 SLC25A4 RAP1GDS1 NDUFB7 TOX NSUN3 RPS6KB1 TUBG1 WASHC3 NPM1 GPR107 ICOS ELP3 CD38 STN1 ERO1A RHEB ARPC3 IL27RA SNRPC COX7B GTF2H5 DNAJC9 ZDHHC4 PRPF18 GMNN MADD NFE2L1 IDH2 MBD2 ARPC1A PUDP NDUFB8 DCTN6 UBQLN2 RFC2 EMC7 LARS2 HNRNPDL PARK7 GNAI3 CHMP2A PSMB3 MRPS28 NEU1 SPCS2 NDUFS2 RBX1 FAM50B GALK2 IL10RB DYNLL1 NSD1 GLA NADK DECR1 HMGCS1 MED27 MR1 KEAP1 RAC1 C1GALT1C1 MTCH2 HEATR6 NUDT21 RPL28 RABIF SEC14L1 ATP2C1 PDCD11 RPUSD2 HCFC2 C1QBP PTPN2 RMND5A NOP16 PIN4 MICA CDC73 CPSF6 CSTF3 FEN1 MCM3 EBNA1BP2 MAPK1IP1L CSNK2A1 ACOT13 RAB27A CTSK DYNC1LI1 PSMG1 CTPS1 POLR3C THOC5 PWP1 KPNB1 NCF4 SLC5A6 POLB HIF1AN TAF12 H2AZ1 PSMD9 VRK1 IFT38 SEC16A CFAP298 CUL3 WIPI1 NRBF2 TNFSF10 YWHAQ PLAGL1 DCTPP1 FBXO5 SUMO1 NDUFA1 NDUFA8 UTP3 GRSF1 HAUS7 NCKAP1L TRIM38 ACOT9 TRAPPC12 BAG1 ANP32E PSMA4 F5 WIPF2 COA3 VDAC2 MFAP1 HNRNPAB CHMP4A WRAP53 LDLRAD4 KIAA0040 ZNF226 RXYLT1 QKI GTF2H2 TRIM5 C1GALT1 SMAP1 ETFB RGS1 NCK1 MRPS18B LCMT1 SAP18 TESC ING2 SLC35D2 PCTP CCR5 COX7A2 ANAPC5 ATIC BUD31 GM2A DGCR2 TNFSF8 TCOF1 GLB1 CDS2 MIOS SNRNP25 PAICS MRGBP KDM5A PRIM1 NBN MTG1 DCPS CLN8 JAM2 METTL22 MAPK9 EFR3A EPS8L2 TMEM62 MRM3 MAPKAPK5 PSMA7 CCNH SLC25A12 STAU1 CCDC69 SMCHD1 VRK2 ATF7IP RTF2 SF3B5 MED8 UMPS DDX24 COX5A ABCC1 AASDHPPT MTHFD2 TDP1 EMC8 ACP1 BAZ1A BEX3 NUP98 SMC6 DGLUCY RPP30 MAGEF1 FARS2 MRPL58 FASTKD5 MOB1A TRAF3 STOML1 USP39 POLR3K NTHL1 TAF9 YIPF1 UBR2 GTF2E2 BLVRA JMJD6 CNPY2 LAMTOR5 OTULINL PITPNA ERAP2 MPC2 ZC2HC1A PDCD5 MCUR1 HSPA5 SNAPC3 CDV3 CUL1 LETM1 GTPBP4 SMS CASK VDAC1 PRDX3 ZNF536 COPS2 PSMD12 HINFP BLZF1 HCCS VCP ATP6V1H PGM1 DIMT1 CHP1 FDX1 YWHAH NDUFA6 UBE2A GLRX2 SGK1 PDSS1 MAPK13 POP4 FAM32A PFDN2 APTX RRAS2 SLC35F2 ATMIN SMCO4 SLC3A2 NUP93 EZH2 IMMT UTP18 GRPEL1 HSP90AA1 ZMIZ1 RFK HTATIP2 NDC80 FDPS MRPS17 TBXAS1 PSMD6 UQCR10 INPP5B MRPL15 POLR2I ATG5 TXNL1 UGGT1 GADD45A BTN2A2 LARP4 HPRT1 UBL5 SAR1A MRPS18A ETS1 IARS1 RAB29 HMGB2 PSMD13 TBL2 STOML2 MTMR12 TMEM156 CAPZA1 HNRNPC ADK MAF FAS CASP3 NUP37 BORA CYCS STX8 ACTA2 APPBP2 GBP1 ATP6V1D EIF4ENIF1 BAK1 TMEM70 ZBED1 CEMIP2 RER1 SRI MRPS33 TMSB4X MRPL46 TPK1 TALDO1 UCHL5 STARD7 ZNF593 DYNLT1 WBP1L KLF10 FLNB LDLR SOD1 SERBP1 STRAP FARSA RFX5 MRPL3 DOK1 DDX52 THADA DBI HERPUD1 DDX54 COX5B USP25 PPP1R7 KHNYN SP140 ETF1 NDUFS6 CHCHD3 COMMD3 H2AC6 PSMC5 MRPL57 PDPK1 KLC1 ATP5IF1 RNF34 RFC4 APOL3 MRPS35 GEMIN6 PSMC1 ITGAE TMEM11 CLTA ME2 XRCC4 NDUFAB1 KLHDC4 HIRIP3 CHN1 VAMP4 PRPS2 CEACAM5 JARID2 GRAMD2B FRAT2 SERPINB1 SAP30L ZPR1 GTF2A2 HSPA4 CSNK1A1 PPP2CA CMC2 CTNNBL1 RIGI PSMA2 DMAC2L GEMIN4 EIF4E2 PIK3C3 TMCO1 RPP40 UBE2D1 DDX27 STK4 NFIL3 NSDHL SNX1 SAP30 RAD50 PSMD14 PAFAH1B1 PSMD4 SRSF4 DEF8 SLC7A5 RMDN1 MRPL20 PGD INTS12 PPIE TMEM186 CDC27 DDX10 PTRH2 PCIF1 KLF12 SH2D2A TRAK1 FBXW2 RAD23B HSPE1 VAV3 SP140L LAMTOR2 GOT2 NUDC LXN GART PEX26 CD28 B4GALT5 RPL26L1 PLXNC1 N4BP2L2 PSMC3IP YEATS2 CARS1 TBC1D22A ACSL1 CYLD NDUFAF1 PSMD1 NDUFS3 PLPP1 MPHOSPH9 PPP1R16B BHLHE40 SRP19 NTAQ1 MICB PDE4B MCTS1 SFPQ KCMF1 AIFM1 VTI1B RPN2 CEBPG ITFG1 FABP5 IL13RA1 ENDOD1 LDAH ASCC1 CDK2AP1 SLC16A1 BAG5 TARBP1 CRIPT RPA3 DNAJC15 CHST11 RNASEH1 DCLRE1A TNFRSF1B GGCX TTC17 C1orf50 RIDA POU2AF1 QRSL1 STAM RTRAF SNRPD1 DYNC1H1 SYNCRIP SMARCA4 ARPP19 MAD2L1BP SMC4 SF3B3 UTP11 IDS BIRC3 ENY2 PSMA3 MYL6 SPTLC2 DIPK1A IL18R1 LSM3 B3GNT2 PMAIP1 ATP6V1A ATP5MC1 RACGAP1 UBXN8 SAT1 RRP12 NOD2 NMT1 CCNB1IP1 EIF2B2 PPRC1 CCT2 DGUOK ITPA CUL5 MRPS30 IFT27 TBC1D1 DMAC2 MTAP PEX13 EIF4A3 AKAP1 ELOVL6 TMEM131L SNUPN CHST7 SEPHS1 ARPC2 CISD1 ZNF710 NME1 PIGT MTMR2 RIPK1 GTF2B POP7 SNF8 WSB2 RNF8 BID YARS1 JAK2 SNRNP35 GIGYF2 PSMB1 ALAS1 ADIPOR2 SAMHD1 ELOA SLC35B1 RTCA NIPBL ATP5PF KIF22 COX17 TXN COX6B1 GMPS RTCB ATP5ME EZR TARS2 NUP155 NAB1 CKS2 CSTF2 ATP6V1C1 CNDP2 PAF1 SNRPD3 SERPINI1
Column: 41598_2019_45989_MOESM3_ESM.xlsx-CD4_Turquoise-AAMDC
Caption: classify patients more effectively. The genes in each module are available in (Supplementary Data **S2**)  Dataset 2

Genes (231): PFDN5 SGF29 FBL SF3A3 ALDH6A1 GLO1 MID2 EIF2D SVIL TRAPPC6A SDHAF1 ATXN7L3B METTL9 RPS9 CACNA1A SESN1 ITPKB SSBP2 PSAP RPS21 RCC1 ARRB1 PEBP1 SSR4 PRNP RPS19 TKTL1 FAM168B NPC2 HSPA1L SLC35H1 RNF130 ERN2 TSPO EEF2 UBE2E3 ZC3HAV1 HMCES ORAI2 MGA SCPEP1 SGSM3 KCNQ1 KPNA1 AQP3 ANXA1 DPEP2 APBA2 DVL1 ARCN1 TAF7 HIP1R ZFAND3 ARL2BP PMM1 RPL19 MED21 ZBTB18 RPS16 CD44 VPS51 KLHDC2 EIF3G COX7A2L CUTA DIAPH1 POLR1E EIF3L DDOST PPP2R5D PPP1R2 LSM14A TRIM27 TRIM44 SSR2 LITAF RPL18 ENO2 RSL1D1 EIF3F CHPT1 HSF2 ABLIM1 GLS RPL22 HOPX SPAG8 CDC37 CDIPT IMPDH2 CRIP1 LAMP1 CUX1 EPHA1 FAM8A1 GSS PABPC3 HADHA RPL15 EDEM1 TRMT112 APP VEGFB GPR27 WDR41 YIPF2 ZMAT3 NFATC2IP CDK5R1 BACH2 GTPBP3 MMP24OS CCNI RPS28 RPL11 ESD ADNP2 NCOA1 PIK3R1 ATXN2 RPL6 ANGEL1 PRKCA KLRG1 TBC1D5 MOB3B DDAH2 HSD17B11 ERG28 AP1S2 IRS2 VIPR1 PCBP2 DPH5 PRUNE1 FGFR1 FCGRT GGA1 ASB8 PAFAH2 SPSB3 ADARB1 SERINC5 POU6F1 RPL8 TTC9 RPL3 BNIP3L NDRG3 CERK FTL TMEM230 VGLL4 ALDOC EIF3K ACVR1B SEMA4C COX7C PABPC1 RPLP0 TGFBR2 PRMT2 PTDSS1 GPX4 CMPK1 FHL1 ST13 UBA52 DNAJB1 CCR2 TOMM20 EIF4B CCNG1 EEF1D CKAP4 HNRNPA0 CRK EIF3H LAPTM5 RPS5 RPS14 GTF2F1 SORL1 REPIN1 SRSF8 LTA4H RUFY3 CBX7 APRT PRKD3 FOXO3 MAN1B1 IGF2R PURA MAGED2 RPS3 PLEKHB1 SLC25A6 UXT ZSCAN18 FAM20B BAG3 B4GALT4 PABPC4 INPP5A GPR183 PPM1F MAN1C1 TXNIP NAP1L1 TSC22D3 TMEM134 RGCC EP400 RPL35A RAB11FIP3 COX4I1 RPS7 ITFG2 TXN2 SND1 KLRB1 SPOCK2 MYG1 HSD17B8 RCOR3 PACSIN2 P4HB RPL29 LAIR1 RPL35
Column: 41598_2019_45989_MOESM3_ESM.xlsx-CD4_Orangered4-ABCB1
Caption: classify patients more effectively. The genes in each module are available in (Supplementary Data **S2**)  Dataset 2

Paper: PMC6610624 (part 2 of 4)
